Paper: PMC4854653 (part 1 of 2)
Source: Rummagene, which extracts columns of genes from supplementary tables. Genes are given as human symbols even where the study used another organism, and not in the table's order.

Column: NIHMS742790-supplement-supp_table3.xlsx-SUM159_JQ1_CHEM_SEQ_R1_SEs-OVERLAP_GENES
Caption: 219 and 159 super-enhancers, respectively (SEs; Fig. 1f and Extended Data Fig. 3d and **Supplementary Table 3**)
Genes (52): CRADD, BRD2, ARSG, RGL1, TMTC1, ITGA3, RTN1, DUSP23, TPRG1, FMNL1, KLF9, AMN1, IL7R, PECAM1, IQGAP2, C1QTNF1, TNS4, THRA, STOML1, UQCC1, TNRC18, FNDC3B, EHF, MYOZ2, DUSP1, PRKCH, AIG1, NRP1, RAD51B, ZBTB16, ANKS1B, CLEC16A, TFPI, SLX4IP, ZMYND8, HIPK2, ADGRF5, ZNF366, PLCXD3, BCL3, MAST4, DNER, RBMS3, LPP, RELN, BATF, NNMT, CXCL2, SPIDR, PHC2, SULT1B1, SAP30BP

Column: NIHMS742790-supplement-supp_table3.xlsx-SUM159_JQ1_CHEM_SEQ_R1_SEs-PROXIMAL_GENES
Caption: 219 and 159 super-enhancers, respectively (SEs; Fig. 1f and Extended Data Fig. 3d and **Supplementary Table 3**)
Genes (33): NPTX2, PML, GLRX, ZNF217, ZMYND8, POU5F1B, MYOZ2, POU3F3, ABLIM3, RAB3IL1, UTP25, KRT80, SLC35B4, IGFBP4, TLR2, GALNT15, TTPAL, FLVCR2, FTH1, IL6, STAT4, MICAL2, OSMR, F2R, SLC38A2, PRDM8, IL1R2, IRF2BPL, CD180, CLEC3B, MSI2, CD28, AMN1

Column: NIHMS742790-supplement-supp_table3.xlsx-SUM159_JQ1_CHEM_SEQ_R1_SEs-CLOSEST_GENE
Caption: 219 and 159 super-enhancers, respectively (SEs; Fig. 1f and Extended Data Fig. 3d and **Supplementary Table 3**)
Genes (119): UTP25, BRD2, CNR1, IRF2BPL, CXCL2, C1QTNF1, ZNF366, HIPK2, CLEC3B, LNX1, KLF9, UBE2E1, ETS1, ITGA3, MICAL2, IL1R2, TPRG1, OSMR, SERP2, ZNF217, JAG1, SLC35B4, TNS4, SLC26A5, NPTX2, RTN1, SACK1C, SH3TC2, VAPA, OSR1, SHISAL2B, STAT4, STOML1, C9orf50, PREP, RUNX2, CD28, ABLIM3, RIPOR2, NRP1, GALNT15, PCSK1, SULT1B1, POU3F4, TNRC18, BCL3, LPP, SLC38A2, PTCD2, SPIDR, TBL1XR1, KCNJ16, DNAH5, PID1, FTH1, COL8A1, HGF, TBX18, PHC2, KRT80, DUSP1, ANKS1B, CD180, POU5F1B, HIF1A, TSC22D3, CLEC16A, SAP30BP, FKBP5, FNDC3B, IRX2, ZBTB16, COLGALT2, PRKCH, BPIFB4, TGFBR2, ADGRF5, IER3, FAM50B, FMNL1, MYOZ2, ADAT2, CRADD, ROS1, THRA, POU3F3, TLR2, GPRIN3, LIFR, ZMYND8, MSI2, JCAD, TFPI, SORCS1, TMTC1, NR3C2, PRDM8, TTPAL, IL7R, PECAM1, BATF, FOXG1, ZFP36L1, SEC22B, AMN1, PTPRR, IL6, ERRFI1, DUSP23, NUFIP1, NNMT, MAST4, GNLY, PTPN1, RBMS3, EHF, PLCXD3, COPS8, DUSP10

Column: NIHMS742790-supplement-supp_table3.xlsx-SUM159_JQ1_CHEM_SEQ_R1_SEs-TOP_GENE
Caption: 219 and 159 super-enhancers, respectively (SEs; Fig. 1f and Extended Data Fig. 3d and **Supplementary Table 3**)
Genes (113): ABLIM3, TMTC1, FNDC3B, NRP1, SLC26A5, C1QTNF1, HGF, SAP30BP, ITGA3, MICAL2, OSR1, CRADD, PREP, ARMC12, BCL3, ZNF366, PTPN1, GPRIN3, SORCS1, ZFP36L1, PRKCH, TBL1XR1, PTPDC1, FAM50B, NUFIP1, ADAT2, SLC35B4, HIF1A, PTPRR, HIPK2, NR3C2, CD28, SEC22B, DNAH5, MAST4, TTPAL, KLF9, TFPI, CD180, DUSP1, RIPOR2, CXCL2, TSC22D3, ZBTB16, IL7R, UTP25, NNMT, RBMS3, TLR2, COLGALT2, CLEC3B, RUNX2, TBX18, TPRG1, PRDM8, BPIFA2, FOXG1, CNR1, KCNJ16, ETS1, NPTX2, ADGRF5, COL8A1, MYOZ2, LNX1, EIF6, PTCD2, LIFR, VAPA, H3-5, IL1R2, PID1, JAG1, IRF2BPL, ROS1, PLCXD3, RTN1, POU5F1B, TNS4, KRT80, PHC2, POU3F3, POU3F4, UBE2E1, LPP, EHF, PCSK1, JCAD, CLEC16A, IL6, FTH1, DUSP10, SLC38A2, ANKS1B, SH3TC2, DUSP23, ZNF217, TGFBR2, TNRC18, IRX2, SULT1B1, GALNT15, SPIDR, C9orf50, BATF, PECAM1, STOML1, GNLY, ERRFI1, SHISAL2B, COPS8, SERP2, FMNL1

Column: NIHMS742790-supplement-supp_table3.xlsx-SUM149_BRD4_DMSO_SEs-OVERLAP_GENES
Caption: 219 and 159 super-enhancers, respectively (SEs; Fig. 1f and Extended Data Fig. 3d and **Supplementary Table 3**)
Genes (24): OSBP2, DLGAP1, EPHA2, TGFB2, BRD2, MYEOV, PKD1L1, SMOC1, DNAJB12, MACROD2, ADAMTSL1, CCL20, LURAP1L, UQCC1, LAMA2, KRT81, PTPA, PTPRM, ZBTB38, RAD51B, ACTG1, LTBP2, C1orf116, NFIX

Column: NIHMS742790-supplement-supp_table3.xlsx-SUM149_BRD4_DMSO_SEs-CLOSEST_GENE
Caption: 219 and 159 super-enhancers, respectively (SEs; Fig. 1f and Extended Data Fig. 3d and **Supplementary Table 3**)
Genes (91): SACK1C, KRT81, F3, ZNF675, KRT80, TGFB2, PNPT1, KLF9, SYT14, SLC8A3, DNAJB12, KRT7, ZBTB38, ANXA1, HIF1A, PTPRM, MYEOV, PTPRO, BRD2, DCBLD2, CALML3, LTBP2, RASSF6, BTC, CLXN, ZFP36L2, LYL1, ANPEP, SEC61G, POU5F1B, PTPN1, ZNF469, TGFBR2, KRABD4, HEXIM2, C9orf50, HMGA2, LIF, TBL1XR1, WNT10A, CXCL8, CAMK2N1, JARID2, ZFP36L1, AKR1E2, CDKN3, COL6A3, TSEN2, MPRIP, PRICKLE1, ACTG1, CROCC, ZMYND8, HAS2, PTPA, SORCS1, SCG2, TFCP2L1, EGFR, FLRT3, KIF20B, PSAT1, AREG, PROSER2, HYI, ASB7, CCL20, FST, LURAP1L, ARHGAP18, CD7, DDIT4, LAMB3, EPN2, ADAMTSL1, DUSP10, PYGB, EFEMP1, DDX47, BCAR3, AMOTL2, PTPRF, KIAA2013, METTL15, ARHGAP29, MYC, C1orf116, EPHA2, DKK1, DDR1, CCDC57

Column: NIHMS742790-supplement-supp_table3.xlsx-SUM149_BRD4_DMSO_SEs-TOP_GENE
Caption: 219 and 159 super-enhancers, respectively (SEs; Fig. 1f and Extended Data Fig. 3d and **Supplementary Table 3**)
Genes (85): LTBP1, TFCP2L1, EIF1, PRICKLE1, C1orf116, MYEOV, IER5L, CCL20, F3, PYGB, LIF, SEC61G, DNAJB12, HMGA2, WNT10A, EFEMP1, SORCS1, POU5F1B, MUL1, DDIT4, HEXIM2, LURAP1L, TGFB2, BTC, DCBLD2, KRABD4, KLF9, ZNF675, AKR1E2, MYC, MPRIP, TBL1XR1, DDX47, ZFP36L2, LTBP2, ACTG1, CLXN, PSAT1, ASB7, BCAR3, PROSER2, DUSP10, ZNF469, ARHGAP18, HIF1A, SCG2, C9orf50, HYI, CDKN3, RASSF6, KRT80, METTL15, EIF6, CALML5, KRT7, HAS2, KIF20B, EGFR, LAMB3, PTPN1, DKK1, FST, TGFBR2, LYL1, CXCL8, MESP2, FLRT3, EPHA2, PTPRF, TSEN2, DDR1, BRD2, KIAA2013, SLC16A3, JARID2, ZFP36L1, SLC8A3, KRT81, AMOTL2, ZBTB38, PNPT1, ARHGAP29, ANXA1, SECTM1, AREG

Column: NIHMS742790-supplement-supp_table4.xlsx-SUM159_24hr-GENE_NAME
Caption: as expected, more genes were significantly down- than up-regulated (Extended Data Fig. 3g-j, and **Supplementary Table 4**)
Genes (336): SYDE1, ADARB1, FNBP1, TLR3, BTG3, DLC1, SORBS1, GPR85, RFC4, LMO7, PTGFRN, DCLRE1A, IRGM, ADCY7, LSMEM1, PHF2, TMEM47, RIN2, LARS1, CHRNA9, ZNF532, TRIM62, CXCL8, LSM11, PRDM5, PTN, UNC13B, TBKBP1, NME4, CDKN1A, TMEM144, WNT10B, TOB1, APOL3, HRCT1, RFPL4A, ZNF114, PLAC8, F8A1, SENP1, MRPL3, THBS1, TATDN3, PCDHGC3, CEMIP, TYRO3, FUNDC1, NR6A1, BEND7, TUFT1, RAB3IL1, CLN3, ARHGEF35, FBXL13, H4C8, GPR158, MCPH1, MEX3A, PARP9, IL6R, SRC, DTX3L, ZSWIM6, IKZF4, METTL18, FCMR, TMEM229B, NEMP2, PARP2, EYA2, RNASEH2B, CALHM5, ABCC10, ROPN1L, PRSS23, TES, KCNK2, EFR3B, TRAF1, RUMY1, PRKCH, ABHD15, HOXA9, FLT3LG, HIRIP3, BLTP3A, HTR1D, LPAR1, HOXC11, PLSCR1, CLMP, H2AC6, HJURP, SMAD1, FAM161B, H3C8, POPDC3, PDGFRA, TAX1BP3, CIRBP, PHF19, DNAJC17, PYGO1, UBXN8, SGIP1, ITPKB, TRAF5, ZKSCAN2, PDE4B, MDFIC, XBP1, S1PR2, NQO1, XRCC4, LCA5L, EDNRB, SQSTM1, PON2, OAS2, RETSAT, SLC37A2, CD180, TNS4, SCARA3, NXN, FAM89B, DUS4L, ACOT2, PTMS, NEK3, KRT14, FLI1, NBPF1, TLN2, SLC17A7, SOCS2, CILK1, KIAA0040, TMEM150A, LYPD3, TMCO4, BRD2, TRPV2, COQ3, CHST3, DBNDD2, ADI1, SNX15, RUMY4, SORBS3, ANK1, PDCD1LG2, ZFP37, TLR4, IL31RA, PSMB8, IL6, AHNAK, ASB16, RINL, LIN9, GALNT14, IFI44L, RTL5, ARHGAP19, RABIF, SPTAN1, CERS6, RAD51D, SLC22A5, CRABP2, HNF4G, STIM2, HEXIM1, METTL4, MOCOS, ZNF484, SPTBN2, IL15RA, PGBD2, DLG3, NIPAL2, TMEM98, TMEFF2, EEF1AKMT3, SELPLG, TST, UFC1, GAREM1, EXOC6B, HABP4, DPP3, AIM2, PRG4, ACSL5, BAIAP2, METAP1D, TMEM126A, MMACHC, TP53I3, TRAPPC14, SIRPA, INSC, DOP1B, CMKLR1, ATF1, ZNF300, EID3, IL22RA1, PIMREG, ANP32B, CTSS, DEPDC1, GDF11, SLCO1B3, NSMAF, B4GALNT2, MARCO, ERAP2, LMNB1, RABL2B, STOX1, CARD6, MLKL, EEF1AKMT2, MX1, FMN1, COIL, RUNX2, FAR2, IDO1, IGFBP3, LTBP2, ARMCX5-GPRASP2, MAGOHB, LZTS3, CDKL1, RGS14, MTA3, SPOCD1, KCNN2, SLC7A1, SLC37A1, RIN3, TTC7B, S100A3, OPN1SW, TXNRD1, TYW3, CLBA1, SREK1IP1, TM6SF1, RUMY2, ST18, H2AC17, KRT17, TRIB3, PTPN22, CASP1, DPYSL3, IFI44, IFI16, PACSIN3, SERPINI1, XKRX, ANKRD30B, POGLUT3, ZNF497, ADAM19, CKAP4, RIBC2, APOL6, STOM, H2BC21, F2RL1, PPP1R13B, TXNDC15, TOMM20L, APOBEC3B, ABCA10, MTBP, RAD51AP1, KLF11, LRRC73, ACOT1, TIGD7, TCF4, NMI, MND1, DNER, MISO1, BCAT1, SPC25, COLEC12, PKD2, SACK1B, TBL1XR1, SLC25A45, RCHY1, DHRS2, DMBT1, RNF125, SGO1, IL7, SMIM10, ZNF618, PNMA1, COA6, IL27RA, IL32, FAS, CNNM4, UBE2D4, HMGCS1, EPB41L4B, FAAP24, EVI2B, TDRD3, SAMHD1, RFTN1, POLR2A, FANCD2, TMEM268, CPPED1, PKM, TUBA1A, ZGRF1, ABCA6, CTPS2, ARL13A, CXCL11, TRHDE, FBXO4, MAP1LC3B2, EVI2A, RASSF9

Column: NIHMS742790-supplement-supp_table4.xlsx-SUM159_12hr-GENE_NAME
Caption: as expected, more genes were significantly down- than up-regulated (Extended Data Fig. 3g-j, and **Supplementary Table 4**)
Genes (102): ZNF827, TTLL1, P2RX5, GSAP, ABCA3, PRKCE, TBL1XR1, THAP9, PDGFRB, DHODH, PCSK1, CXCL11, SGK1, SELPLG, ZNF10, HPCAL4, HOXA10, E2F2, SLC25A4, METAP1D, PLAU, XAF1, DOP1B, SESN3, NFE2, H1-2, ZNF367, ZFYVE1, DNER, EVI2B, ADCY7, PDCD1LG2, PGAM2, ADARB1, ADAM19, CXCL1, PRSS23, TP53INP1, IL1R2, GRAMD1B, CNNM4, NEXN, PARP9, ZNF300, TCOF1, CASP9, SYP, SLC66A3, MMP11, ZNF385B, ITPKB, FAM171A1, NDST1, TMCO4, ADGRF4, FAM50B, TGIF2, TOMM20L, SYT12, MLKL, ZSWIM6, TUBA1A, GPR87, PAQR8, IL27RA, FAM161B, LMNB1, MTA3, SORBS1, CC2D2A, MAP1A, RUNX1T1, SPTAN1, CHST3, ADORA1, MEX3A, DNAJC28, SLCO2A1, INSC, SIRPA, POU6F1, DHRS2, ZNF692, NR1I3, HHIP, TMEM218, ANGPT1, MANEAL, EDNRA, TNS4, NNMT, RSPH3, CXCL2, H2BC11, EEF1AKMT3, LMNTD1, LEF1, HSBP1L1, GALNT15, NEU1, ICAM1, MDFIC

Column: NIHMS742790-supplement-supp_table4.xlsx-SUM159_3hr-GENE_NAME
Caption: as expected, more genes were significantly down- than up-regulated (Extended Data Fig. 3g-j, and **Supplementary Table 4**)
Genes (53): MXD1, SPTAN1, SLC17A7, IL22RA1, GCNA, GTF2B, EFR3B, BHLHE41, VAMP1, NXF1, NUAK1, DNAJB1, STAMBPL1, MYPN, HTR1D, SPRED3, CEMIP, PLPP3, ZNF827, HOXA9, DKK1, ARHGEF5, CYP1B1, TOB1, SORBS1, MT1E, PTPRE, RUNX1T1, RUNX2, PRR5L, FAM53C, ZMYND8, TESK2, ZSWIM6, RDH10, ASB1, HERPUD1, ARHGAP31, EGR3, INSYN2B, KCTD21, TOMM40L, RRM2, HBEGF, TLE4, ZNF311, ZNF438, CCN2, IGF1R, ZNF839, EVA1C, TUFT1, NFATC2

Column: NIHMS742790-supplement-supp_table4.xlsx-SUM149_12hr-GENE_NAME
Caption: as expected, more genes were significantly down- than up-regulated (Extended Data Fig. 3g-j, and **Supplementary Table 4**)
Genes (2190): PRDM13, HIP1, ZNF821, TSPAN2, ARTN, MNS1, TCF12, ITGBL1, SCRN1, RAB3C, DAW1, USP20, TACO1, LIMCH1, EVI5L, PIGW, PACSIN3, ZNF710, MMS22L, SMIM11, MAD2L2, JPH2, ERF, HTR1D, SREK1IP1, DOCK11, NXN, AKAP13, RAI14, B4GALNT1, TMEM200B, MND1, H2BC17, AGAP5, TMEM61, RPRM, GAPDHS, PLEK2, ALDH1A1, ARHGEF40, TAF13, DRAM1, CLN3, ZNF501, L3MBTL3, RAB27A, C12orf57, ALDH1A3, PTPRR, PAK1, MARCKSL1, TXNRD1, DENND1B, CAMK2N1, H2AJ, E2F1, ATE1, PTPRF, FHL1, STAC2, PGAM2, GLRX, SLC25A43, OAS3, PNPT1, NTPCR, PIGB, DUSP28, DGAT1, SH2D5, RTN4IP1, SAMD1, LRP5, UBA2, HEXD, REEP6, GBP3, DOP1B, ABCA7, CLDN6, JAZF1, TMEM97, CRY2, RRS1, CD109, SERPINB7, SNCG, ACBD7, PKM, H2AC25, CCDC102A, KRT34, USP18, COL17A1, MVB12B, TRMO, AP3B2, CCDC191, DHX33, ORMDL2, CXADR, MGAT4A, ZCCHC24, LPL, BDH1, IL20RB, TRADD, MLLT11, RIPOR1, NOTCH3, ABCC10, CREG2, STOML2, SPTBN2, KCNC4, CXCL6, PTPRJ, TMEM101, TMEM109, NLE1, ARL15, PLPP4, NRN1L, FNDC10, MIDN, CMBL, KLHL28, MAPK12, MTPAP, PPM1J, HAS2, RIN2, SMYD5, XPO4, RIMS2, MDFIC, LARS2, AAMDC, ARHGEF19, FGF13, ARHGEF38, ZNF584, GLTPD2, TANGO6, CSF1, MMACHC, BIVM, TTBK2, NEXN, WNK2, ARL10, PDE9A, FMNL1, ALKBH3, SORBS1, HBA1, THUMPD2, PRKD3, STAT3, DSCC1, PAX8, NUP205, EPB41L4B, FLT3LG, C16orf46, TBKBP1, SERPINB2, NFATC1, ALDOC, WNT10B, NICN1, ENG, BRCA1, RAD51, CRYBG3, NEK3, HBEGF, ANGPTL4, TIMCC, LUC7L, HOXA9, KEAP1, IL1A, ARSI, MLLT6, ADCY7, NUPR1, CDK2AP2, SETDB1, KCNJ14, PHF11, ZFP64, ADCY9, TGFB1I1, DEF6, NAGPA, KNTC1, SCMH1, APBB1, CCDC32, KCTD15, NEMP2, CTSK, TNFSF12, MTHFD1L, PTPRO, SUSD1, SPART, FSD1, JAG2, JADE2, ZNF37A, PARP8, SLC17A9, CEP112, SERTAD4, PXDC1, BTD, TRIP13, LOXL3, DKK1, LENG1, TWIST2, STAG2, ABHD14A-ACY1, DDX46, SEMA6B, LTBR, MAPK11, CA11, EREG, BAIAP2, FST, HTR7, SPPL2B, RNF214, SULT1B1, RMI2, CASTOR1, GABPB2, USP30, WFDC3, SLC39A11, TIMP1, MCM2, PDZD2, GALNT14, MAP2, PCBP3, CTPS2, CSRNP2, MYO5C, BBS1, C2orf81, NOCT, TLE4, SEMA6C, MSH2, USP40, INKA2, TFCP2L1, ZNF777, GALNT10, TOM1, MMP24, PDE4DIP, C1orf50, ZBTB47, APBA2, QSOX1, PDE3B, VWA5B2, UBL3, TMEM52, VAV3, CHRNA9, SYNGAP1, N4BP2, SLC9A2, PAG1, NDST1, PEG10, GPR161, ACVR2B, CYP4X1, EPGN, PLEKHA4, ZNF219, SLC9A1, ERO1B, ASPNAT, TMUB1, FBXL19, UQCC6, KHDRBS3, LRRK1, CLIC3, ACER2, FAM169A, ZNF600, FGFR3, BTN3A2, VILL, MBNL3, EML1, ZBTB16, ST8SIA4, ZNF10, APLF, CXCL3, CATSPERQ, QRSL1, GNB4, IQCB1, ZNF75A, E2F7, FAM107B, FOXP1, RETSAT, MAPK13, AHCYL2, MCM7, CLK1, PLCD1, PRXL2A, NIPAL2, PCGF2, ZMYND11, COCH, RFC3, LAG3, DCUN1D3, ANP32A, ID2, ADGRE2, MESP2, FHL3, EIF2D, GTF2I, MED20, RUNX2, H2AC16, SPRY1, LAMB3, CCND1, DGCR2, RAPGEF5, CLIP3, GAN, HNRNPA1, GPRC5C, TUFT1, INHA, TBC1D1, KLHL17, RIMKLB, SENP8, CIBAR1, SKP2, TCEAL8, TRAF5, PSTPIP2, NCF2, ZNF391, ARID2, SLC9A8, PFAS, SLC43A3, PYGO1, ULBP2, PPP1R26, E2F5, TAX1BP3, PDE4D, TENT5B, ABCA12, SLC37A1, GMPS, IGFBP3, GALNT6, TEAD4, PITPNM2, POLR3G, PAIP2B, G6PD, CTHRC1, ADAMTS6, TRIM65, DHRS13, TBX6, MYO7B, CACFD1, TEAD2, CBX6, PMP22, EGR1, ALKBH8, CXCL2, SLC6A11, NPHP3, CASP10, TMEM187, IL7, TM7SF2, SEMA3B, SIK1, TLE5, CHI3L1, PLK2, LIN9, MYPN, MED19, GAR1, SULF2, TTYH2, IFRD2, QNG1, RNF144A, BHLHE41, H4C5, NME1, PPP1R13B, LOC728392, HYCC1, SPOCK1, NME1-NME2, MTREX, CAD, TNS1, DNA2, TRHDE, CYP26B1, BIVM-ERCC5, CNRIP1, BCL7A, TESK2, PRSS12, MAK, SAMHD1, TLCD3A, NDC1, DLX1, KAT2A, DPYSL3, ALAD, LCA5L, DHRS2, GPX7, ST6GAL1, PLCB2, HROB, NPRL3, PKN3, PARP9, PGBD3, ACOXL, CPLX1, H3C1, AFG1L, H2AC13, LIG3, TMEM175, ECHDC2, PM20D2, LMNB1, USP21, H2AC8, ING1, PLA2G15, L3MBTL2, TGM1, TUBB2A, ADORA1, DCTPP1, KIF5C, KCTD13, HES6, HOXC5, ZNF343, HHLA2, FAM47E-STBD1, SUV39H1, NXNL2, OBSL1, OGDHL, ITPKB, WEE1, EXO1, CAPN15, NAE1, GATM, TOR1B, ESPN, GTF2IRD1, FAIM, CRYBA2, LYSMD2, GINS3, FUT3, MT1F, NEIL1, PARP14, RAP1GAP2, ST6GALNAC2, FANK1, SP100, CC2D2A, DSC2, SYN1, ANK3, MSI2, ADI1, DYRK3, SNX29, ABCC4, MYO1D, PDK2, SAMD11, BICDL1, CCDC80, CRYGS, LSMEM1, CABLES1, SERPINB3, SIDT2, H2AC12, RND1, SMIM29, GPD2, GBGT1, NDRG1, LGMN, SYK, MXD1, SUSD4, LEF1, HMGA2, EPHX1, CENPV, EPHB6, RSRP1, RPL17-C18orf32, CTXN1, EYA4, PPT2, DLG3, GATA2, STRADA, SLC4A3, OVOL1, LZTS2, RASL11A, POC1B-GALNT4, H2AC20, SIRPB1, SOCS1, MYCL, ZMYM3, ZNF507, PGGHG, TREM1, DNAJC17, PTK2B, NGFR, KCNN2, CPNE2, MTHFR, PIGH, ZC3H10, RNF145, SAMD13, TP63, MLKL, DNAJC7, DBNDD2, MKNK1, CTDSP1, FAM171A1, PLA2G4A, CWC22, GINS2, GJC2, PIERCE1, TTC39A, CDKL1, ZNF827, ZNF699, DAPK1, ADAT2, VPS54, EEF1AKMT2, A2ML1, WSB1, PRXL2B, HS3ST3A1, HOXC10, MAP1LC3B, CIRBP, MAFA, FAM184A, GAREM2, NXF1, TCTA, GALC, TP53I3, OSR1, ROBO3, PABIR2, HERC6, PHF13, FYN, SEMA4F, ZNF605, POPDC3, MTURN, DHRS3, CCDC51, ZFP36, MRPS15, PRIM1, NINJ2, SH3BP1, ZNF222, MPDZ, PYGM, FNBP1, HOXA10, DLG4, IL11RA, COL4A1, NEU1, IPO5, IL20RA, MZF1, OBSCN, PILRA, CENPQ, FRMD5, CREB5, SFN, CEMIP2, INSYN2B, HMGCL, B4GALT2, FAM47E, GSN, SEMA3A, NFKBIZ, HNRNPA3, KCNK2, TBC1D2, KRT5, EN1, PLEC, ALDH4A1, TMEM268, CARMIL2, ZGRF1, LONRF1, PABPC4L, ATN1, SERPINH1, CLU, DONSON, INTS14, TMEM254, FGFBP1, PPP1R9A, TTC33, AGO4, H3C10, TGIF2, CDCA7, FOXN2, CAPS, ZNF333, PTPRU, CDH1, IFI16, TMEM156, LAMA3, TSPYL4, PLEKHO1, SPRYD4, KIRREL1, HPDL, MAPKBP1, CLIP4, DUSP10, TOPBP1, ANKRD22, PPARGC1B, CYP1B1, VMAC, VSTM2L, ADGRL1, ZNF837, ATP10D, C11orf91, MME, SLC16A7, CSRNP1, H2BC26, ZMYND8, DENND11, IL34, ALS2, H2BC21, NUBPL, SDCBP, APOL6, CABYR, CXCL8, MSS51, TMEM218, GNG11, TLR2, MGAT5B, TRIB3, EXOSC9, MT1E, PRORP, CCDC17, NPEPL1, S1PR2, TM6SF1, SORBS3, COL4A6, TRIM62, SCN3B, RNF141, GADD45B, ARID3A, C1orf116, KRT9, ST3GAL3, NUDT17, TAF12, H2AC17, NDUFC2-KCTD14, SLC25A18, TUB, HKDC1, GDPD5, DCLRE1B, ACTL10, XDH, LRCH4, ERCC8, PEX10, GOLGA7B, NXT1, HAP1, PAPPA, HSF2BP, TRAFD1, VAMP1, MCM3, OTUB2, TTC7B, GABRA2, ZBTB38, SMARCE1, VEGFC, RNF19B, NCAM1, TAOK3, APOE, VAMP5, E2F2, TFEB, WIPF1, SDF2, CARD8, RTN4RL1, SLC9B2, SMPD1, UTP25, H1-4, RGS19, SLITRK6, SCN1B, SIRAL1, DLL3, GMPR, B4GALNT4, TMEM50B, FGFR1, PELI1, DAAM1, HAUS7, ALDH3B2, TSEN2, VRK1, TMEM223, PDE4A, TTC27, RRAD, DENND2B, DNMT3A, SLC16A14, PLA2G4B, HES7, LY6G5C, TLR4, FBXO4, NR2F1, KLF6, BCAT1, ITPR1, NATD1, TPD52L1, PPARG, RAET1E, MAML2, DLX6, KCTD11, PLCXD2, NHERF1, STK40, NACC2, PECAM1, RAB42, SFXN1, GP1BA, IL22RA2, RPE65, SYCE1L, SFMBT1, EVA1C, UNG, DUSP18, CDKAL1, NPFF, TAF9, SMIM14, HSH2D, MLLT3, SP8, ARAP3, XPOT, BTN3A1, ARHGEF25, TMEM144, TTC22, BEND3, GOLGA8T, ZNF846, HDDC2, ZNF358, GJB2, ABCA2, H2AC15, TRMT1, LZTS3, AADAT, AOX1, PARP12, WDR47, F8, ELFN2, TRIM17, IL11, ZNF596, CNKSR2, ATG2A, DYNC2H1, CTDSPL, MT2A, JUND, CHMP1B, LAMA4, RALGAPA2, TET3, ZNF470, LSM11, PRSS27, CACNB3, ADAM19, KIF26A, SMTN, DBP, CRACR2B, TSHZ1, FAM81A, TBC1D10C, VSIG10, TIGD5, CAVIN1, EFNA5, UNC13B, C3AR1, PNRC1, MEGF6, SULT1A2, KLF2, LETM2, SQSTM1, SLC7A2, FAM219A, RETREG3, IL1RN, TNK1, FAM149B1, NELFCD, ZMAT3, DNAJB9, MICALL2, HSPA2, ALKBH4, CDK5RAP2, HEXIM2, LRP3, CBX2, NPL, C19orf73, CNPY4, NEGR1, NID1, CAPN5, KCTD21, MEF2B, CHRNA10, TMBIM4, LRRC56, ERP27, STAT5B, BCOR, CYP4F11, SCG2, EPHB3, ALG10B, SESN3, PDGFC, CHPF2, STRA6, GPR87, PITX1, GPM6B, ADD2, SLC12A8, SEMA4C, CDX2, FAP, TYRO3, TRNP1, POGLUT3, ADA, PNLIPRP3, IFNLR1, CCDC28B, TNFSF14, UBL4A, FGF2, CCNA1, FUCA2, LY6K, TUBB3, ERV3-1, DENND6B, DPF1, LIF, FBXO32, ADGRV1, HOXC9, ENTREP3, NAIF1, CNNM4, BCL11A, PRKCH, CCNE1, TMTC4, MAP3K5, PPL, LRRC45, CHST3, NR2F6, H3C3, PCGF6, C3orf52, ST6GALNAC6, TLR5, TOM1L2, FERMT3, FAM53B, HOXA3, PLEKHM1, CCDC59, STON1, ACTBL2, NPM3, SNORC, CORT, ADARB1, GPR19, MYB, SNUPN, SPTAN1, GRAMD2A, NSD1, OSBPL5, AGPAT3, MRPL3, SHANK3, CCDC87, SERPINB4, SIM2, RAET1G, SLC41A2, H2BC11, NR1I3, SLC25A24, SLC1A1, LARGE2, CLMN, EPOP, SAT1, DNAJB4, FAM234A, C1orf216, RNF223, NR4A2, RCHY1, MTRES1, URB2, CISH, HDAC7, BCL11B, GRAMD1C, TXNDC15, TMEM217, SORBS2, ANKRD37, EEF1AKMT3, RIBC2, NRN1, C3orf18, ZNF484, MED29, ADORA2B, TMCO4, NFIX, PODXL2, BEX3, TRAPPC14, SLC44A3, MAP1A, SYT8, SHROOM1, CLSTN2, TEX14, MCIDAS, NWD1, CCDC169, WDR26, SYNGR1, ZNF704, TRAPPC9, MAP3K8, METTL25B, IL15RA, ABCG2, NPAS1, ANG, CHDH, MAP2K6, INHBA, SEMA4A, NANOS1, THAP8, HNRNPDL, RGS2, AMER1, GPRIN2, STYK1, MANEAL, BTC, NAT14, TMEM150A, STXBP1, LTBP1, ACTL8, PDE10A, STIM2, CAMK4, ST6GALNAC5, MCF2, MEIG1, PTGER2, PALM2AKAP2, CILK1, DAPP1, CAPN8, CPLANE2, NLRP1, USF2, TIFA, DUSP5, LMO7, AP1S1, KCNIP3, DIRAS1, EID3, CTR9, H2BC13, SFXN4, SH3TC2, CCDC34, DTWD1, KRTCAP3, HRK, SESN2, PHF2, FRMD3, RFC4, PPARGC1A, AMZ1, CNGA1, MISO1, NDST2, ASPHD2, SLC9A3, INSR, UTP18, TCERG1, KLHDC7B, TRIM36, MOB3A, TICAM2, GATB, HDGFL3, SLC6A15, TCF3, CNTLN, RAB15, CFAP97, ZNF532, C1orf159, WDHD1, ERAP2, ATF3, PYCR1, ADPRM, C4orf36, HCN3, METTL18, PCDH9, PHACTR3, CDCA4, DNAJC28, SYNGR4, AHNAK, MLPH, PLBD1, NQO1, HERPUD1, KIAA0513, WTIP, FAM204A, MIX23, KREMEN2, CRISPLD2, DCBLD1, FAHD2B, TRABD2A, ZNF28, BTN3A3, CCNE2, CTH, C5AR2, KATNAL1, PRH1, IDUA, KCNN4, SURF1, KLHL23, H1-2, DIAPH2, RXRA, IQCE, PLEKHG5, AEN, GBF1, C1orf21, ABHD4, TNFRSF11A, ALG10, POLR2A, MNX1, CRYGC, CXXC5, EFR3B, PRMT6, SLC31A2, RSPH3, HINT3, AKAP7, EME2, MR1, SERPINB1, KLF11, PKN1, KIAA1217, IL12A, VANGL2, EPHB2, PEMT, ENPP1, TTLL11, NRROS, SMARCA1, PHLDA3, INPP5J, OVOL2, NCF4, INTS3, TMEM253, ZBED6, PCDH10, RAVER2, BMI1, TRMT13, BCL2, LRG1, LYRM9, DUS4L, QRFPR, MCRIP1, SAMD10, ZSWIM6, LRRC20, RAD54L, BMP2, FBXO6, ZNF365, RBMXL1, NRIP3, FN1, STX5, HELZ2, TMEM117, SPINK6, MNMIP1, BRD2, ZNF117, CDKN2D, CCN2, GSTT1, BICRAL, H3C4, ARHGAP31, FAM161B, CAP2, CDT1, SYDE1, ALG8, ALX4, DNAJB2, OTX1, DHDH, GATA3, C19orf12, TINAGL1, GJA5, MSL1, DYNLT4, LAD1, ARVCF, STAM2, ELOVL4, PIM2, BLTP3A, KYNU, TMEM47, SLC29A2, CCS, RNASE4, ZDHHC8, FANCD2, EXOSC8, SLC16A9, GCDH, GABARAPL1, FNDC8, KCNQ5, IL1R2, TSNARE1, LYPD6B, PRR15L, RIN3, LPGAT1, RCOR2, PLXNC1, TENT5C, NR4A3, ZKSCAN2, NFE2, ASIC1, ZNF367, SLITRK5, SIRT4, CCN1, CALHM2, ECM2, FAXC, MYC, XRCC4, PKMYT1, ZFYVE1, USP49, CTNNBIP1, DMTN, CFH, KAZN, TIMM21, L3MBTL1, RDH16, PTAFR, PLK3, MCPH1, MKS1, NOVA1, GUCY1A1, DDIT3, PON2, WNT11, CMTM3, ZIC1, PRRT1, GADD45A, PPFIA3, PITX2, RRM2B, ANP32B, ZER1, VGF, HYPK, SYCP3, AKR1C2, NNMT, TIPIN, ADCY3, RAD18, MMP14, EPN3, MTR, CHN1, FAM86B1, RPS6KA2, ZNF25, EEF1A2, NAV1, ZNF326, ZSWIM8, AREG, C19orf44, GPRASP2, ANGPT1, JUN, SLX4, INPP4B, RGS14, AGO3, VPS52, NUP62, KIAA0319L, PARP10, RASSF9, UNC13D, CCNYL1, TDRKH, ZSWIM4, TUBA1A, SNX10, TST, CDKN1A, NR2F2, ITPKC, H2BC12, ATPAF2, TRIM14, MFAP2, ACADVL, CYP4B1, HOMER3, TCF7, NBEA, PCLO, SLC25A16, ANKRD30BL, TSC22D2, PCOLCE, SYTL1, SLFN5, CLBA1, ADRB2, PARP3, UTP20, RAD51D, P2RX5, HNMT, DCXR, SMAD1, ZNF649, VCAN, WASHC2C, IER5, PHETA2, RTL6, BTBD19, IRX3, DCLRE1A, FAM222A, AFMID, SMCO4, KLHL35, CITED2, SYT12, PLEKHG4, RNF5, EEFSEC, TNFRSF18, FJX1, AGMAT, UBXN8, ZNF692, IL13RA2, RIPPLY2, PADI2, H2BC15, ZNF783, SLC39A10, SLC25A29, TRPM2, SMAD6, IL27RA, PARP2, C4orf46, ZBTB14, RTN4RL2, ARHGAP4, GPS2, LBX2, CCDC149, WSB2, COL6A3, GSAP, PTGFRN, TFAP4, TBC1D30, ARHGEF10, HIPK2, SMKR1, TECPR1, RCN1, EHD1, BHLHA15, EPOR, RNF138, ETNK2, RAB3IL1, SULF1, PTPN9, SRC, GLCCI1, ZKSCAN5, HSD17B11, LYPD5, FUNDC1, FAR2, CXCL1, TUBB4B, MRPL15, DNAJC1, SAP25, TARS3, CLDN4, PLEKHA7, IFIT2, PCSK1, NUDT18, ADCK5, MAZ, PCDHAC1, TACSTD2, TAF3, FGD1, SEMA4G, OVGP1, METAP1D, PITPNM3, ZNF18, NSMAF, TBL1X, PGAP2, FAM43A, CHCHD7, DPH5, MFGE8, NLRX1, SLC29A1, RASA3, MCM6, NOL4L, RARRES1, C1orf226, H2AC6, PLA2G7, PRIMPOL, TRIM4, H3C12, TMTC2, PPP1R12C, HDGF, ARRB1, IRX1, GSTM4, VRK3, RUNX1, MANSC1, EPHA7, STARD5, DUSP9, DNAL4, CD14, JRK, KLRG2, MDFI, CERS4, COL16A1, NCR3LG1, TSPAN13, MRM1, TGFBR3L, IL31RA, MTBP, H4C16, TRPV4, INPPL1, MAP3K10, EGLN3, KRABD3, MAP1B, LRFN1, CA3, AFAP1L1, KIFC3, NFAT5, ST3GAL5, TMEM126A, ANKRD9, HRCT1, SIRPA, RHOBTB3, ANKLE1, TMPO, MGLL, ZHX2, TBX19, SLC25A4, CSPG4, ZNF362, SIPA1L2, DHX35, TMEM45A, USP24, FBXL8, DTX3, TLR3, MRPL19, RCBTB2, PDE8B, FAM216A, ALOX12, SNAI1, SH3GL2, CPEB4, SLC35G1, GPR135, ALDH1L2, RPS6KL1, MEX3A, THBS1, LRIG3, DIPK1A, BAIAP3, ADAP1, RBL1, TRIM9, CKB, UHRF1, CC2D1A, CBLN3, GNG4, MESP1, THRA, CIMIP2C, NTHL1, PCSK6, PPP1R15A, ASNS, C8G, ADAMTSL4, CES1, SHROOM2, GRK5, CFLAR, EPHX4, H3C8, ANKRD13A, PDE4B, BMPR1B, ANKRD13B, HSBP1L1, PPIL1, ROS1, SSBP3, SARAF, DDN, PID1, PHF19, LAMA1, HNRNPD, ISM1, OSGIN1, CFAP53, NSMCE4A, DENND4B, IL1B, NEURL2, TLL1, MORC3, IVNS1ABP, SLC13A3, PDE7B, TMEM94, PHF10, NUAK1, SFTPD, CCN5, PCOLCE2, TSGA10, CCDC92, FAM229A, GJD3, KLHDC9, FAS, RIPK4, NUP210, FOXO1, TGFBRAP1, TRABD, SLC19A1, PLOD2, CPSF2, STEAP4, CFAP251, KBTBD7, IKBKE, SMARCD3, C16orf86, COMTD1, EGR2, PPRC1, STEAP2, MORN4, HMOX1, JHY, AMIGO2, WDR76, STOX1, LAMB1, CHST10, H2BC5, EVA1B, FAM89A, RBPMS, DOK1, MECOM, ICAM1, AK4, SOWAHB, TUBB6, NDUFAF6, APOBEC3B, ZBTB2, DNAJC6, NCS1, OTUD7A, PRMT3, EDIL3, STEAP3, BRIX1, NFIA, FAM178B, SLC27A2, ANTKMT, PPP2R2C, NBL1, COA6, PLSCR1, IPO8, CBR3, PMAIP1, TESMIN, EMB, SLC5A3, PHC1, CXCL16, POLE2, PPM1M, NPTXR, PLPP2, SCCPDH, DNAH2, VASN, FAM9B, SMPD3, GPX8, YPEL1, UBE2Q2, TERT, H3C6, ADGRB2, TOMM40L, ARHGEF10L, SYP, RALGPS1, PEDS1-UBE2V1, RHOB, EML3, AMIGO3, CA8, PCSK5, NOS1AP, AMOT, C1QTNF1, PLA2G6, HS6ST2, DUS2, PALD1, PLD6, APLP2, NFATC4, MAN1A1, DTL, URGCP-MRPS24, ETFRF1, NPW, EVI2B, MCM5, ALDH1B1, SLC22A15, MAML3, H1-5, LRRCC1, SENP3, CLMP, S100A9, MSANTD3, MAP1LC3B2, DOK4, DBN1, LAMP3, ANP32E, PLD3, VEPH1, LTBP2, SYNM, FZD7, UCK2, TSPAN33, DLX3, STIMATE-MUSTN1, MCM10, FBLIM1, HOXC12, H2AC11, XYLB, SH3PXD2A, CBX7, CACNB1, ZNF747, IRF7, RNASEH2B, RPRD1B, H4C8, RILPL1, CCDC186, FKBP4, SGK3, MYBBP1A, RP9, PXYLP1, SACK1A, ASB16, PSMB8, MMEL1, SERTAD1, RANGRF, SCAMP5, RBBP9, UBE2E1, MAN2B2, ZNF618, IZUMO4, TCEANC, EPB41L4A, SLC8A1, PRICKLE1, FOXF2, ATOSA, CEP41, ABAT, VEGFB, ZNF239, SLC30A3, SNX11, PCDH17, WT1, DRC10, RNF122, KDM4D, SMOC1, ROGDI, MTMR11, GPSM3, DGLUCY, UNC5B, KCTD1, LGALSL, TGFB2, FAM50B, HLX, IGFN1, MARK1, PBX2, SLC11A2, NRP1, CYB5R1, MAGOHB, PDE3A, BEND6, PIGC, ATP9A, PLIN2, STAT2, CKAP4, RNF24, C3orf80, ZNF689, TMEM237, RHOF, AGR2, UAP1L1, SPR, LYPLA1, DTX4, ARHGAP26, AMIGO1, PYCARD, IL22RA1, ZNF232, DACT2, IER2, COL27A1, TRIB2, TET1, MEPCE, CHST14, MTMR4, C14orf132, ACOT4, ROR2, TRIM7, SSBP4, PAQR6, SYNJ1, RBL2, C1orf54, TCOF1, CSKMT, SLC6A9, SLC38A12, CIMIP2A, POLD3, TGIF2-RAB5IF, SYNE4, NAP1L3, H3C2, E2F8, TBX2, RASSF4, IL17RE, USP53, ARL6, HOXC4, PRDM5, MED12, ARHGEF16, ATG4A, SMAGP, HEY1, MRNIP, SSPN, RAB4B, DIS3L, SLC34A3, TYW3, ZNF860, KDM3A, FAM111B, FAM131C, WNT3, ZNF468, COL9A3, ETFDH, PRDM10, PLAAT1, TDRD3, AQP1, TSPAN18, ZNF79, SRMS, TEC, NBPF1, LYG1, GPR146, MCTS2, SBSN, ZNF654, PNPLA2, USP46, RAC3, ELOVL6, H2BC9, FOXA1, DENND2C, MAPK4, LYST, BEGAIN, RASGRP1, RAD51B, SDC2, LRRC61, PKP1, HEXIM1, PTBP2, ENOX1, CDIN1, NOSIP, SEPHS1, NPAS2, MEIS2, MTA3, OCRL, PWWP2B, HSD17B6, SDC4, TMEM88, MTX3, ABHD3, IRS1, XPO7, FERRY3, TATDN3, PEX39, PPIL3, CIMAP1B, VNN1, HOXC8, ZNF300, VWA8, MATK, FANCD2OS, TMEM91, SMO, CCDC183, RBMX, C1QTNF12, PFN2, BCL6, CSGALNACT1, LYPD6, CLPP, TNFSF13, ARK2C, GTF2B, TIAM1, PRKCA, MGST2, RERG, S100A13, NFIC, TMPRSS3, PTX3, KIDINS220, GSTO2, RHBDD2, CCDC85B, LPAR5, INA, SLC43A1, PTCH1, UBE2L6, GFI1, WNT9A, ADPRH, C1S, ALPP, FIRRM, RAD51AP1, WNT10A, NUDT3, HSPA5, GREM1, C11orf86, ANKRD29, EPB41L1, CPA4, SH3BP2, COIL, SERPINB9, ZFP37, CHAF1A, ADM, COQ3, SLC25A15, CHPT1, DCK, CCDC69, DENND5B, KCNC3, SERPINI1, USP13, MARCO, P2RX7, ANXA8L1, TSSK2, ZNF517, NOX5, GOLGA8S, DTX3L, PCED1B, CNFN, S100A5, SLC26A2, KATNIP, BRD8, NEDD9, MYH15, TSLIG3C, SIX1, MAPRE2, SH3TC1, H2BC18, CHAC1, PNPLA8, VPS36, ORC1, DIXDC1, ZNF32, RIN1, IFI44, LRRC75B, HYI, SOCS2, APOBEC3C, NFKBID, KDELR3, FAAP24, NMI, HERC1, CTSV, RORC, TNS3, NKX3-1, CAV1, ZWILCH, CDH11, TCF4, ZNF169, ARL14, INTU, CLDN9, ARRDC4, MUC1, VMO1, MACC1, EPPK1, ZNF839, CPT1B, PCDHA3, RHOU, HOXC11, ROM1, SLC66A3, SERPINF2, PDLIM7, ARMC6, CYSRT1, TMC5, NRGN, KLHL12, SYT14, ABLIM1, LRFN4, PTEN, RAB43, ZFYVE9, TBL1XR1, IFI6, TRAF3, MPST, EEIG1, GRAMD1B, FAM89B, MED24, FERMT1, CDC25A, STARD9, RHOBTB1, USP43, ASIC3, RAB29, CCBE1, PTGES3L-AARSD1, SULT1E1, UFC1, FA2H, TEP1, CERS1, MXD4, ZBTB12, CFAP96, NCOA3, XK, ZC3H7B, NABP1, SASS6, HOXA11, DOCK4, P2RX4, GALT, SLC7A8, ERN1, PREX1, SCARA5, CLCF1, XPA, BAMBI, DGKQ, PDCD1LG2, CCDC9B, PRAF2, TLN2, GINS1, OGDH, ABCA3, TSSK3, COA7, VPS35L, PPM1L, ROBO4, F12, GTF3C6, NEK6, MASP2, CHCHD4, SENP1, SDC3, DBNDD1, JAK1, SEMA4D, IL17RB, CBS, PDGFB, ALG14, HAUS5, CCDC78, CGAS, BORCS7, MTMR2, TTLL1, PHLDA2, ANO1, ITGA3, FYCO1, SIMC1, MBTPS2
